Source: Rummagene, which extracts columns of genes from supplementary tables. Genes are given as human symbols even where the study used another organism, and not in the table's order.

Genes (27): KIR3DL1, CD8B, TNF, IFNG, MS4A4A, HLA-DRA, CCR7, KIR2DL3, HLA-DPA1, CD68, STAT4, KIR2DS4, KIR2DL4, CD2, KIR3DL3, IL10, VSIG4, CCR8, HLA-DQB1, CTLA4, KIR3DL2, CD3E, STIM1, STAT1, GZMB, CD79A, LAG3
Column: 12885_2022_Article_9410.nxml--Description
Caption: in BRCA-Basal was closely related to the immune markers of most immune cells (Table **4**)  Correlation between ITPR1 and related gene markers of immune cellsCorT cellCD3ECD2CD8 + T cellCD8BB cellCD79AMonocyteCD115(CSF1R)TAMCD68IL10M1 MacrophageINOS(NOS2)COX2(PTGS2)M2 MacrophageVSIG4MS4A4ANeutrophilsCCR7Natural killer cellKIR2DL3KIR2DL4KIR3DL1KIR3DL2KIR3DL3KIR2DS4Dendritic cellHLA-DQB1HLA-DRAHLA-DPA1BDCA-1(CD1C)BDCA-4(NRP1)CD11c(ITGAX)Helper T cell 1 (TH1)STAT4STAT1IFNGTNFRegulatory cell (Treg)CCR8TGFB1 (TGFβ)T cell exhaustionCTLA4LAG3TIM-3 (HAVCR2)GZMB

Paper: PMC8939201
